Paper: PMC6599415
Gene lists read by software from the paper's tables and supplementary files (Rummagene). Names were converted to human gene symbols, whatever the organism studied; row order is not kept.

Column: main.nxml--Type
Caption: Thus, our final cohort (**Table 2**)  Data for 12 patients included in the seriesBCMMMGCTESABCMLSNHLSCSSBP
Genes (7): RTEL1, HCCS, ABCB6, TWIST1, TNFRSF17, STS, QPCT
